Gene lists read by software from the paper's tables and supplementary files (Rummagene). Names were converted to human gene symbols, whatever the organism studied; row order is not kept.

Genes (5): GATA4 GATA5 NDRG4 SFRP2 VIM
Column: ol-08-04-1751.pdf-2-Unnamed_0; ol-08-04-1751.pdf-4-Gene

Paper: PMC4156205
